Gene lists read by software from the paper's tables and supplementary files (Rummagene). Names were converted to human gene symbols, whatever the organism studied; row order is not kept.

Genes (456): ABI3BP ADAM12 ADAMTS14 ADAMTS15 ADAMTS2 ADAMTS9 ADORA1 AFG2A AGBL1 AKAP12 ANGPT1 ANGPT2 ANGPTL4 ANKRD1 ANKRD33B ANKRD40 ANKRD44 ANLN ANO4 APAF1 APH1B APLNR AQP1 AQP3 ARFGEF1 ARHGAP26 ARHGAP28 ARHGAP42 ARHGAP6 ARHGEF16 ARHGEF40 ARID1B ARSI ASAP2 ATOH8 ATP2B3 ATP6V1G3 ATXN1 AVIL BACH2 BCL2 BMP4 BNC2 BPNT2 C12orf75 C14orf180 C1QL1 C1QTNF5 C1orf21 C6 CA12 CACHD1 CACNA2D1 CACNA2D2 CALCRL CALU CAPN13 CCDC80 CCKAR CD177 CD226 CD34 CD83 CD9 CD96 CDC42BPG CDC42SE2 CDC50A CDCA7 CDH11 CDH2 CDH5 CDH6 CDK14 CDK15 CENPW CHRM1 CHST11 CHSY1 CHSY3 CLCN3 CLMN CLVS1 CLVS2 CMKLR1 CNIH3 COL1A2 COL22A1 COL2A1 COL4A1 COL5A1 COL6A3 COL9A3 COLEC12 COLQ CORO2B COX4I2 CRABP2 CREB5 CRISPLD1 CRYGC CSPG4 CXCR4 CYTL1 DCHS1 DCP2 DEPDC1 DKK3 DMP1 DNM1 DOCK2 DOK5 DPT DPYSL3 DRGX DUSP10 DUSP6 DUSP7 DYRK2 EDN2 EDN3 EEIG2 EFR3A EMCN EMILIN3 EMP2 ENC1 EPHA4 ERRFI1 ETNK1 ETS1 ETS2 EVA1A EXT1 FAM124A FAM124B FAM181B FAM216B FAM89A FAM91A1 FBLN2 FBXL7 FER1L6 FGD5 FGFR1 FGFR2 FIGNL1 FILIP1 FILIP1L FLVCR2 FRAS1 FREM1 FRMD3 FRZB FSIP1 GAB1 GADD45A GAL GAS2L3 GBP1 GEM GJA5 GJC1 GLIPR2 GMFB GMPR GPC3 GPC4 GPM6B GPR155 GPR50 GPRC5B GREM2 GRIK3 HECTD2 HEG1 HGF HIVEP3 HMGB2 HNMT HS6ST1 HTR2B IER5 IGF2R IGFBP7 IGFN1 IL17RD IL33 IL4R ILK IQGAP2 IRF6 IRX5 ISLR ITGA11 ITGA2 ITGA4 ITGA6 ITGA8 ITGA9 ITGAV ITGB3 ITGB6 ITPKB ITPR1 JAKMIP1 JPH2 KBTBD2 KCNA2 KCNJ2 KCNMB1 KIF14 KLF12 KLF6 KLHL13 KRT80 LCP2 LHFPL2 LIX1 LMCD1 LMNB1 LOXL2 LPP LRFN2 LRIG1 LRRC17 LRRC4C LRRC8B LRRC8C LTBP1 LUM LYPD6 LZTS1 MAGEL2 MAGI1 MAN1A1 MAN1A2 MAN2A1 MB21D2 MBL2 MCHR1 MCM3 MCM5 MCTP1 MDFI MEGF6 MEGF9 MELK MID1 MKI67 MMP14 MOXD1 MPP4 MSX1 MTMR9 MYB MYH10 MYLK MYLK3 MYO10 MYO1B MYO3B MYO7B MZT1 NAV2 NBPF10 NCAPH NCOA7 NEDD9 NEGR1 NEK6 NEK7 NEURL1B NFIB NFKBIZ NGF NHSL1 NID1 NIPAL4 NPAS2 NPAS3 NPTX2 NRG3 NSG1 NTM NTRK1 NUP160 NUP35 OBP2A OLFML2A OLFML2B OLFML3 OPCML OSBPL3 OTOG PAFAH1B2 PALMD PANX1 PAPPA2 PCDH7 PDGFRB PDLIM3 PDZD2 PEAR1 PHACTR2 PHLDA1 PHLDB2 PHTF2 PID1 PIM1 PIP4K2B PKIA PLEKHA6 PRDM8 PRLHR PROKR2 PRRT4 PRSS12 PTGER2 PTN PTPN14 PTPRC PTPRE PTX3 RAB11FIP2 RAG2 RAI2 RAP2A RAPGEF3 RAPH1 RASL11B RASSF3 RASSF5 RBM47 RBPJ RCOR2 RD3 RELL1 RELN RELT REP15 REST RET RFC3 RFTN1 RGS20 RGS8 RIT2 RNF152 RPH3A RPS6KA3 RRM1 RRM2B RUNX1T1 S100A16 S100A2 S1PR3 SAMD4A SAMD9 SCGN SCN5A SDC1 SDK1 SEMA3A SEMA5A SERTAD4 SESTD1 SFXN1 SGTB SH2D3C SH3PXD2A SH3RF3 SH3TC2 SLC10A4 SLC12A2 SLC16A12 SLC25A24 SLC27A6 SLC30A1 SLC43A3 SLC4A7 SLC8A1 SLCO4A1 SMCO4 SMYD2 SNAI2 SNCG SNX25 SPATS2L SPCS3 SPINK4 SPOCD1 SPSB4 SRPX ST3GAL4 ST6GAL2 ST6GALNAC5 SULT1E1 SYNE2 SYNJ2 SYTL5 TAGLN2 TCF4 TDO2 TENM4 TFPI TGFBI THSD7A TIAM2 TIMELESS TIMP3 TJP2 TLR4 TLR7 TMC3 TMEM100 TMEM106C TMEM108 TMEM119 TMEM154 TMEM237 TNFAIP8 TNFRSF19 TNS3 TPBG TPM1 TRIO TRPA1 TSPAN15 TWIST1 UNC13C USH1C USP1 VASH1 VAT1L VCAM1 VCAN VEGFC VGLL4 VMA21 VRK1 VSNL1 WIPF1 WNT5B WNT6 XPNPEP2 XPR1 XRCC3 YAF2 YAP1 ZBTB16 ZC3H12C ZFP36L1 ZNF536 ZNF608 ZWINT
Column: 12943_2022_1643_MOESM3_ESM.xlsx-ATAC_RNA-Seq_repressed_genes-Gene_symbol
Caption: states. Among the consensus ATAC-Seq peaks corresponding to the open chromatin sites, more than 19,**3**  Additional file 3. ATAC-Seq and RNA-SeqBAF-downregulated genes. List of genes transcriptionally repressed (RNA-Seq)and with associated chromatin closing events (ATAC-Seq) in SK-N-BE(2) cellsafter BAF disruption through ARID1A and ARID1B silencing. RNA-Seq expressionlog2 fold change versus control and adjusted p-value are indicated

Genes (588): ABCA1 ABCC11 ABCC3 ABCG1 ABHD4 ACSM3 ADA2 ADAMTS14 ADAMTS15 ADAMTS16 ADAMTS2 ADAMTS9 ADCY2 ADGRG2 ADRA2B AEBP1 AGBL1 AKAP12 AKAP3 AKR1C1 AKR1C2 AKR1C3 ANG ANGPT1 ANGPT2 ANGPTL4 ANKRD1 ANKRD31 ANKRD40 APAF1 APLNR APOBEC3B APOL4 AQP1 AQP3 AQP6 ARHGAP26 ARHGAP42 ARHGAP6 ARHGDIB ARHGEF16 ARHGEF33 ARHGEF4 ARHGEF40 ARID1A ARL5B ARSI ASF1B ASL ATG4D ATOH1 ATOH8 ATP2B1 ATP6V1C2 ATP8B1 ATXN1 AXL B3GALNT2 B3GALT2 B3GNT7 BEX5 BLOC1S6 BMP4 BMX BNC2 BRICD5 BSN C10orf90 C12orf75 C14orf39 C18orf54 C1QTNF2 C2CD4C CA12 CACNA1I CALB2 CAPG CAPN3 CAPS2 CARD10 CARHSP1 CASP4 CASP7 CATSPER2 CAVIN4 CCDC122 CCDC144A CCDC191 CCN1 CCN2 CCND1 CCNE2 CD274 CD8A CDC42BPG CDC42SE2 CDC50A CDC6 CDH11 CDH12 CDH7 CDK2 CDX1 CDYL2 CELF2 CENPQ CEP295NL CEP55 CFAP300 CFAP70 CFAP91 CGNL1 CGREF1 CHSY3 CILP CIMIP6 CIROZ CLDN4 CLSPN CLUL1 CLYBL CMKLR1 COL6A3 COLEC12 COLGALT2 CORO2B CPD CPED1 CPNE4 CPXM1 CREB5 CRIP3 CRISPLD1 CRLF1 CSPG4 CTCFL CTF1 CUBN CYP11A1 DAAM2 DCP2 DDIAS DDIT4 DDX25 DENND1C DEUP1 DGAT2 DKK3 DLGAP2 DMGDH DMP1 DMTN DNAAF1 DNAAF3 DNAH5 DNAH7 DNAI1 DNAI4 DNAJC22 DOCK2 DPT DR1 DRC1 DSCAML1 DSEL DUSP6 DYNLRB1 DYRK2 ECHDC2 EDN1 EDN2 EDN3 EDNRB EIF4EBP3 ELAPOR1 ENC1 ENG ENKUR EPB41L2 EPHA4 EPPK1 ERCC6L ESCO2 ETS1 EVA1A EVPL EXTL1 FABP6 FAM111B FAM181B FBLN2 FBXO2 FBXO44 FBXO6 FER1L6 FFAR2 FGFR2 FILIP1 FILIP1L FLT1 FLVCR2 FPGT-TNNI3K FRAS1 FRMD3 FRZB FSTL5 FXYD5 GABRA4 GABRA5 GABRB1 GABRQ GADD45A GALNT8 GASK1A GATM GGACT GINS4 GIPR GJA5 GLI1 GLIPR2 GLRB GLS2 GM2A GNA14 GNAL GNB4 GNG3 GOLGA8N GOLGA8O GOLGA8R GOLT1B GPNMB GPR156 GPR50 GREM2 GRIN2A GRIN2D GRIN3A GSAP GSDMD GSKIP GSTO2 GXYLT1 GYG2 HBQ1 HCN2 HEG1 HENMT1 HGF HPX HS3ST3A1 HSPB6 HTATIP2 HTR2B HUNK ICAM2 ICAM5 IER3 IFITM2 IFITM3 IGFBP7 INHA INKA1 INPP4B IQGAP3 IRF6 ISLR ITGA11 ITGA3 ITGA4 ITGA6 ITGA9 ITGAV ITGB3 ITPR1 ITPR3 JAKMIP1 KCNA2 KCNB1 KCNC3 KCNQ4 KCNS1 KDM1B KIAA0319 KLF1 KLF12 KLHDC7B KLHL31 KLHL35 KRT19 KRT80 LCN1 LCN15 LDHC LETMD1 LHFPL2 LHFPL4 LHX6 LIX1 LMNB1 LMNTD1 LOXL2 LPAR5 LPXN LRRC17 LRRC32 LRRC4C LRRC73 LRRC8B LRRC8C LRRN4 LRRTM1 LUM LYPD5 LYRM9 MACROD2 MAGEL2 MAN1A1 MAN2A1 MAOA MAPRE3 MAPT MARCOL MATK MCAM MCM10 MCMDC2 MCTP2 MDFI MED19 MEGF9 MINAR1 MIPOL1 MMP9 MOXD1 MPP4 MR1 MRPL19 MTPN MTTP MXRA8 MYB MYBPC3 MYH10 MYL4 MYLK MYO10 MYO1B MYRF MZT1 NALF2 NAV2 NCAPD3 NCKAP5 NECTIN1 NEDD9 NEFM NEK7 NEMP2 NFE2L3 NGFR NHLRC1 NHSL1 NIBAN1 NID1 NIPAL4 NKPD1 NME1-NME2 NPFF NPPC NPTX1 NPTX2 NR6A1 NUDT21 NUP62CL OBP2A OCA2 ODAD3 OLFML1 OLFML2B OLFML3 OPRM1 OSGIN1 OTOF PAK5 PAK6 PALMD PANO1 PANX2 PARM1 PCDH10 PCDH17 PCLO PCNA PDGFRB PDLIM3 PEAR1 PEX5L PGF PGGHG PHLDA2 PHTF2 PHYHD1 PID1 PIERCE1 PIERCE2 PIGA PITPNM3 PLA2G4D PLAAT1 PLAUR PLEKHA6 PLEKHB1 PLPPR2 PLSCR1 POMK POPDC2 POU4F1 PPEF1 PPIL6 PPM1J PPM1N PRICKLE3 PRKCH PRKG1 PRLHR PRLR PRRG1 PRSS12 PSORS1C1 PTCHD1 PTGER2 PTGES PTGIR PTK6 PTPN7 PTPRC PTPRE PTPRH PTPRJ PTX3 PXDNL PXMP2 RAB11FIP2 RAB15 RAB37 RAB3A RAG2 RAI14 RAPGEF3 RARRES2 RASL11B RBKS RBPJ RC3H2 RCOR1 REEP3 REP15 RET RFC3 RFPL2 RFTN1 RGS20 RGS8 RHCG RHOU RIT2 RNF152 RNF227 RNF32 RRP1B RSPH14 RSPH4A RTKN2 RYR2 S100A16 S1PR3 SAXO5 SCARA3 SCARF2 SCGN SCN4B SCN5A SDC1 SECTM1 SEMA6B SESN2 SFXN1 SH3PXD2A SH3TC2 SIX2 SKAP2 SLC16A6 SLC17A7 SLC30A10 SLC35F1 SLC43A3 SLC51B SLC6A9 SLC7A4 SMIM10L2A SMIM13 SMIM32 SMIM45 SMKR1 SMTNL2 SNCG SNX15 SOAT2 SORBS2 SPATA17 SPATS2L SPEF2 SPINK4 SPOCK2 SPP1 SRGAP2 STING1 SULT1B1 SULT1E1 SVOP SYDE1 SYN1 SYN3 SYT5 TACC1 TAFA2 TAFA4 TAGLN TAGLN2 TBX19 TCEAL7 TDRD5 TGFBI TGFBR1 TJP2 TLCD4 TLR4 TMC3 TMEM150A TMEM151B TMEM158 TMEM204 TMEM255A TMOD4 TMPRSS13 TMSB4X TNFRSF19 TNFSF4 TNIK TP53TG3C TPBG TRAPPC3L TRPA1 TTC24 TXK TXLNB TYMS UBA7 UHMK1 ULBP1 UNC13C USH1C USP1 VCAN VDR VMA21 VSTM2L WDHD1 WNT4 XKR9 XPNPEP2 YAP1 ZBTB47 ZC3H12B ZC3H12C ZCWPW1 ZEB2 ZFP36L1 ZMAT1 ZNF100 ZNF296 ZNF367 ZNF385A ZNF385C ZNF488 ZP3
Column: 12943_2022_1643_MOESM2_ESM.xlsx-RNA-Seq_BAF-modulated_genes-Gene
Caption: by silencing of ARID1A and ARID1B with two different shRNAs for each protein (Fig. S**2**)  Additional file 2. RNA-Seq BAF-modulated genes.List of genes transcriptionally modulated in SK-N-BE(2) cells after BAFdisruption through ARID1A and ARID1B silencing, ordered by cluster. Log2fold change versus control and adjusted p-valueare indicated

Paper: PMC9440539
